Gene lists read by software from the paper's tables and supplementary files (Rummagene). Names were converted to human gene symbols, whatever the organism studied; row order is not kept.

Genes (9): C12orf57 C9 ID1 C7 C6 C4A C2 C5 C3
Column: 12864_2015_Article_1241.pdf-6-dsEGFP

Paper: PMC4342821
